Paper: PMC8249271
Gene lists read by software from the paper's tables and supplementary files (Rummagene). Names were converted to human gene symbols, whatever the organism studied; row order is not kept.

Column: 10875_2021_1000_MOESM7_ESM.docx-0-Gene
Caption: that on average, each patient sample contained 41,780 gene variants. Among them, on average, 11,**6**  (DOCX 13 kb)
Genes (20): MOCS1, AKAP13, ADCY10, MAP4K4, DHODH, OBSCN, MRPS18B, UMPS, MAML1, PKHD1, ADGRG6, APOB, TNFRSF4, RNLS, LEPR, SLC11A1, GIT1, RPUSD3, SERPINE2, LILRA2

Column: 10875_2021_1000_MOESM3_ESM.docx-0-Gene_symbol
Caption: (IKB) gene lists and published gene lists including the IFNγ induced/repressed gene lists, and Nrf**2**  (DOCX 16 kb)
Genes (19): MRPS18B, AKAP13, GIT1, LEPR, LILRA2, PKHD1, APOB, ADCY10, MAML1, MOCS1, TNFRSF4, SERPINE2, MAP4K4, ADGRG6, RPUSD3, SLC11A1, DHODH, UMPS, RNLS
